Paper: PMC7719841
Gene lists read by software from the paper's tables and supplementary files (Rummagene). Names were converted to human gene symbols, whatever the organism studied; row order is not kept.

Column: Table_2.docx-0-Protein_name
Caption: Click here for additional data file
Genes (9): PFN1 TUBA1B KAT2B KRT9 ANXA2 EIF5A RPS12 KRT14 RPL12
